Paper: PMC6721800
Gene lists read by software from the paper's tables and supplementary files (Rummagene). Names were converted to human gene symbols, whatever the organism studied; row order is not kept.

Column: elife-47327.nxml--Genes_in_common_murine-human_loci
Caption: across chromosomes. Circled regions (green) highlight shared genomic copy alterations between KMF and HGSOC (**Table 1**)  Shared copy number alterations between KMF and the top 20 most significant gene gains and losses in HGSOCKRASMYC, PTK2RECQL4TUSC3IRF2TJP3MAP3K1, FOXD1, PIK3R1
Genes (5): IRF2 RECQL4 TJP3 TUSC3 KRAS

Column: elife-47327-fig10-data2.xlsx-Sheet1-GENE_NAME; elife-47327-fig10-data2.xlsx-Sheet1-converted_alias
Caption: List of 135 FAK-activity and β-catenin enhanced mRNAs in KMF matched to genes elevated in HGSOC (TCGA)
Genes (135): APBA1 GINS2 DEPDC1B P2RY2 ELF3 ARSB DSP SLC9A5 FHL2 OSGIN1 CIT GPSM2 LMO7 FGFR2 SLC22A15 ARRDC4 NCALD VLDLR CCNF SIRPA GAS2L3 UBE2C VARS1 CDCA8 MYC RSPH1 ADAP1 CD44 AVPI1 RECQL4 RHBDL3 SLC22A17 NOTUM PTPN5 PSTPIP1 REEP6 ASS1 KLF5 GCAT SMAGP CAMK1D PHF19 PKMYT1 PIF1 NDRG2 SACK1G RPS28 SKP2 ARHGEF39 CRIP1 COXFA4L2 SYNM TICRR CHTF18 CENPN NFE2L3 NEIL3 PHOSPHO1 KDM8 LPCAT4 PLEKHA4 TXN2 SNAI2 KAZN CDC45 SPAG5 TREM2 CORO2A SRD5A1 L3MBTL2 GDPD5 LY6E NANOS1 RIPK3 KCNQ1 DNPH1 AXIN2 DOK4 COX7A1 BARD1 KY NRM FOS TMCC3 ELFN2 IER5L NKAIN1 SGK1 SPC24 YJEFN3 SLC16A13 GUCA1A ANKLE1 DMKN FMNL2 TRIB1 CENPA LHX6 CELA3B BMP7 WNT4 IQGAP3 LIFR E2F8 CASZ1 TIPE1 SOX6 ENPP2 LRRC8E PBX3 PRC1 EFS AMIGO2 EME1 CERS4 TLCD3A BCOR MTBP TRPM6 ERMP1 TRAIP NDC80 CLIP3 CACNB2 CMPK2 DUSP14 RNF144B RNF182 ADAMTSL5 RGS3 DSCC1 LGALS2 GTSE1 FST HOGA1
